Gene lists read by software from the paper's tables and supplementary files (Rummagene). Names were converted to human gene symbols, whatever the organism studied; row order is not kept.

Genes (9): VEGFA, PDGFRA, CRIM1, BCL2, MMP3, IL1R1, BCL2L11, TNF, RBP5
Column: JEX2-4-e70089.nxml-TABLE_8-Protein

Genes (54): CXCR4, SMAD5, VEGFA, PPARG, CFH, SOD2, BCL2L11, CDKN1A, SMAD4, TP63, ZEB2, MAPK7, NOS2, PIK3R1, FOXO3, CXCL8, MYC, MDM2, STAT3, TUSC2, IL1R1, IGFBP5, BAX, ZEB1, ESR1, ITCH, IKBKB, STAT1, ARID4B, CD40, PKD2, DUSP1, TLR4, CCNA2, DNMT3A, TIMP3, CCND1, MAPK14, LTB, PDGFRA, ICAM1, CRIM1, MMP3, TNFAIP3, TLR9, IL10, BCL2, FOS, CDKN1B, CDKN2A, TNF, HOXA11, PLAU, SMAD3
Column: JEX2-4-e70089-s008.xlsx-Supplementary_Table_S11-Supplementary_Table_S11_Source_and_target_nodes_of_the_interactive_Sankey_diagram; JEX2-4-e70089-s008.xlsx-Supplementary_Table_S11-Unnamed_1

Paper: PMC12519432
